Gene lists read by software from the paper's tables and supplementary files (Rummagene). Names were converted to human gene symbols, whatever the organism studied; row order is not kept.

Genes (364): AFF4, AHR, AICDA, ARX, ASCL1, ASCL2, ASH2L, ASXL1, ATF2, ATF3, ATF4, ATF7, ATOH1, ATRX, BACH2, BAP1, BATF, BCL6, BMAL1, BMI1, BRCA1, BRD4, BRDT, CBX1, CBX3, CBX5, CBX7, CBX8, CCND1, CDK8, CDK9, CDX2, CEBPA, CEBPB, CEBPD, CHD1, CHD2, CHD4, CHD7, CLOCK, CNOT3, CREB1, CREM, CRX, CRY1, CRY2, CTCF, CTCFL, CTR9, CXXC1, DDIT3, DMAP1, DMC1, DMRT1, DPY30, E2F1, E2F2, E2F3, E2F4, E4F1, EBF1, EED, EGR1, EGR2, EHF, EHMT2, ELF1, ELF5, ELL, ELL2, ELL3, EOMES, EP300, EP400, ERG, ESR1, ESRRA, ESRRB, ETS1, ETS2, ETV2, ETV6, EZH1, EZH2, FEZF2, FIZ1, FLI1, FOS, FOSB, FOSL1, FOSL2, FOXA1, FOXA2, FOXK1, FOXL2, FOXO1, FOXO3, FOXP3, GABPA, GATA1, GATA2, GATA3, GATA4, GATA6, GFI1, GFI1B, GLI1, GLI3, GRHL2, GRHL3, GRIP1, GTF2B, HAND1, HAND2, HCFC1, HDAC1, HDAC2, HDAC3, HDAC6, HELLS, HIF1A, HIRA, HNF4A, HSF1, HSF2, IKZF1, IKZF3, ING1, INO80, INSM1, IRF1, IRF2, IRF3, IRF4, IRF8, ISL1, JUN, JUNB, JUND, KAT2A, KAT5, KAT8, KDM1A, KDM2A, KDM2B, KDM4A, KDM4B, KDM4C, KDM5A, KDM5B, KDM5C, KDM6A, KDM6B, KLF1, KLF2, KLF3, KLF4, KLF5, KMT2A, KMT2B, KMT2C, KMT2D, KMT2E, LDB1, LHX2, LHX3, LMO2, LUZP1, LYL1, MAF, MAFF, MAFK, MAX, MAZ, MBD1, MBD2, MBD3, MBD4, MCRS1, MECP2, MED1, MED12, MEF2A, MEF2D, MEIS1, MEN1, MITF, MRTFA, MRTFB, MSGN1, MSL1, MSL2, MSX1, MTF2, MTOR, MXI1, MYB, MYC, MYCN, MYF5, MYOD1, MYOG, MYT1L, NACC1, NANOG, NBN, NCOA1, NCOA2, NCOA3, NCOR1, NCOR2, NELFA, NELFB, NELFE, NFE2, NFIB, NFIC, NFIL3, NFKB1, NFYA, NFYB, NFYC, NIPBL, NPAS2, NPAS4, NR0B1, NR1D1, NR1D2, NR1H2, NR3C1, NR5A2, NR6A1, NRF1, NUCKS1, OGT, OLIG2, OTX2, OVOL2, PARP1, PAX3, PAX5, PAX6, PAX7, PBX1, PER1, PER2, PHC1, PHF19, PITX1, PITX2, PPARA, PPARG, PRDM1, PRDM4, PRDM5, PRDM9, PSIP1, PTF1A, PWP1, RAD21, RAD51, RARA, RARB, RARG, RB1, RBBP5, RBP2, RBPJ, RBPJL, RCOR1, RCOR2, RCOR3, REL, RELB, REST, RFX1, RFX6, RING1, RORA, RORC, RUNX1, RUNX2, RUNX3, RXRA, RYBP, SALL4, SCML2, SIN3A, SIN3B, SIX1, SIX2, SMAD1, SMAD2, SMAD3, SMAD4, SMC1A, SMC3, SMC5, SNAI1, SOX11, SOX17, SOX2, SOX3, SOX4, SOX6, SOX9, SPI1, SPIB, SRF, SRSF1, SRSF2, STAG1, STAG2, STAT1, STAT2, STAT3, STAT4, STAT6, SUPT5H, SUPT6H, SUZ12, TAF1, TAF3, TAF7L, TAF9B, TAL1, TBP, TBX19, TBX20, TBX21, TBX3, TBX5, TCF12, TCF7, TDG, TEAD1, TEAD2, TEAD4, TET1, TFAP4, TFE3, TGIF1, TLE1, TLE2, TLE3, TLE4, TOP2A, TOP2B, TP53, TRIM28, UBTF, USF1, USF2, UTF1, VDR, WDR5, WT1, YAP1, ZFP42, ZFP57, ZFX, ZIC2, ZIC3, ZMIZ1
Column: 41398_2024_3138_MOESM2_ESM.xlsx-Table_S15_MG_wPGSA-TF; 41398_2024_3138_MOESM2_ESM.xlsx-Table_S16_AST_wPGSA_csv-TF; 41398_2024_3138_MOESM2_ESM.xlsx-Table_S17_Marvaldi_Day0_wPGSA-TF; 41398_2024_3138_MOESM2_ESM.xlsx-Table_S18_Marvaldi_Day7_wPGSA-TF

Genes (6): CCL11, CXCL5, IL16, IL4, TIMP1, VEGFA
Column: 41398_2024_3138_MOESM3_ESM.xlsx-Fig_S5-G-CSF

Paper: PMC11461878
